Gene lists read by software from the paper's tables and supplementary files (Rummagene). Names were converted to human gene symbols, whatever the organism studied; row order is not kept.

Genes (73): WFDC2 NKX2-5 DNAJC18 FBXO9 PPP2R5C KCNS2 CDK13 PTPRA NRXN1 CRELD2 ALPK3 PEPD EPRS1 STAMBP ASB8 MASP1 FGF19 LSM1 MYH10 IFT172 AKAP10 TMEM161B KCNB2 SATB2 TFAP2B FURIN KCNA5 SUFU NDRG4 CHRNA4 UBR4 BMP10 DGCR2 NEDD4 PRSS23 CCND2 ALDOA SIRT1 EFTUD2 KDM1A GBP2 COG7 PDE4DIP SHOX2 THOC6 KMT2A SLC25A1 HDAC1 NRAS FANCL WWP1 CASZ1 SMO STXBP1 BMP4 SOX9 UHRF2 GYG1 COL11A2 EED DST SMARCB1 TBX20 SSPN KANSL1 LDB3 CHRNB2 NXN GNAO1 CHD4 ATN1 EMILIN2 IFT81
Column: 44161_2022_18_MOESM5_ESM.xlsx-VSD-Genes-Subject

Genes (41): FBXO9 BMP4 CRELD2 NKX2-5 SLC25A1 KCNA5 HDAC1 PDE4DIP KCNS2 EPRS1 FURIN NEDD4 GNAO1 WWP1 KCNB2 TBX20 EED LDB3 GBP2 ASB8 GJA1 IGFBP3 FGF19 COL11A2 WFDC2 CHRNB2 DST ALDOA CHRNA4 ZNF503 CHD4 BMP10 SIRT1 DNAJC18 CASZ1 PRSS23 NRAS NDRG4 PTPRA SATB2 SMAD7
Column: 44161_2022_18_MOESM5_ESM.xlsx-VSD-Genes-Object

Genes (404): CDK2AP2 FBXO9 OSCAR ST14 PAQR6 TRIB2 PACSIN2 PTPRA CDC26 FLYWCH2 RAB40B HIPK3 FHIP1B NTAQ1 GSK3A AMIGO1 LRRTM1 SORBS2 PPP1R9B POU2AF3 EDC3 UFSP2 CAMK1 AHSG SRPRB NDRG1 NCOA5 CYTIP COL20A1 EPRS1 PHACTR4 VSIG8 SETD2 GPR150 MINDY2 ROCK1 MDP1 KLHL27 FGF19 ATN1 RETREG3 CAP2 KCNK16 ERMP1 VAX1 SLC9A3 PPP1R3A DECR2 POC5 SMPDL3A HEXB ABHD17B UHRF2 GCSH USP38 UTS2 MED20 CACNB2 PCYOX1L CECR2 PPP2R5C SNX3 GATM ASB8 ATRN FITM2 AGPAT1 PRKAB1 TNFSF18 RRAD SST PKN2 MYL2 CDH13 PFKFB1 ARV1 RWDD3 REX1BD SH3GL2 PNMT GALK2 MASP1 ARL8B FNDC3B DUSP11 ELMOD1 RAB4A ARID4B CBLN3 IL18R1 MAP3K13 HDGFL3 TRH OSTF1 ORAI1 HYAL4 TEX2 AIRE CA13 CNBP COX7C SATB2 DST RASGEF1A CYP2U1 FAM186B NEMF RAB10 SYCP3 ABCA7 EFNA4 CARF GP2 VGLL3 SPOCK2 CASZ1 UBXN7 TUBB4B CTSD WBP1L ZNF503 H1-10 CDC42EP3 VPS37D PRSS56 ZNF706 DBNDD2 GPR153 BCLAF1 UCN3 DMP1 ZNF597 CYP27A1 SLC8B1 NDUFA8 FASTKD5 ZNF689 PAX7 SLC44A3 PIPOX CSF2RB GOT1 TMEM203 VGF BZW2 NFAT5 IL33 CD7 PBLD ATP2C2 TNFRSF17 NADSYN1 C4B SERPINB3 NAV2 CHST5 SYNPO2 TRIM55 ASIC4 BECN1 UCK2 ANO6 ITGA2 KRT77 SVOP ADNP2 RPTOR CYP27B1 NME6 ESRRA CCR6 RNASE9 FOXJ3 MPST GAS6 PDE6B TFAP4 LRP1 SYNRG GDE1 NUP133 ZBTB48 PLCB4 KBTBD7 GHRH PLA2G10 PTGR1 THOC6 BDKRB1 FOSB FOXO3 PSPH HYLS1 SCN2B PHF19 POLI RFX8 ACAP2 MYO1H BICDL1 CD300E CDK13 IAH1 EMC3 TYMS TRMT1 NHS ITGB8 ZNF395 GGNBP2 PEX26 PROKR1 PIGO HUNK FAM217B NUDT13 ANKFY1 LAPTM4A LIN28B UST SLC13A5 YBX3 STMN4 DNAL4 VPS4A POU2F3 IL2RA STAMBP RINL AVPI1 GIPC3 UBIAD1 ABCE1 SETD3 RPL32 OBP2A CCND2 COX6B1 RND2 CDC20 STXBP1 PKHD1L1 IFT81 BRD4 KNTC1 ADAMTS16 SLC7A7 PITX3 RFXANK KMO IQUB MAP4K5 PTPN5 SLC7A2 HNRNPH2 LPIN3 THG1L EMILIN2 RXFP4 AKAP10 SPRR3 DRC11 WFDC2 METTL14 P3H1 SIRT1 MPZ EFR3B SCARB2 RPS6KA1 ZNF827 OGN NOX4 TNNC1 PLSCR1 EXOC8 DNAJC21 ENHO CLDN19 DNAJC9 BTBD9 KCNJ3 PRDM14 SLC29A1 PLOD1 TM4SF4 COG7 GRIN2B ALDOA MYH10 GPC2 MME SLC5A5 C19orf38 PSMC6 PELI3 BBOX1 SLC8A3 KCNV1 GSG1L PCDH18 DNAJC5B TCF19 TRIP13 REST POLE2 FAM161A VTI1A SPATA46 LRCH1 YJU2 GBP2 RAB32 SRSF11 ESD MAGED1 FBLIM1 PTTG1 TMPRSS11B TMCO5A MACROD2 RSBN1 GNA13 CALHM6 STK36 ATP6V1D HTRA4 PRDM12 MRGPRE CYP4B1 PEPD SAMD9L ZC3H12B IL4I1 TOX SLC47A1 GNB2 SYN3 HNRNPAB GRM7 RGS22 CCPG1 TCEAL3 ASXL2 TLDC2 OTOGL ITGA8 CBX4 CHD2 MBD5 ABCG2 RAB3GAP2 ME1 PRAG1 THSD1 HDAC1 ENTPD1 NTF4 DCPS NCOA6 LEP CLCNKB TMTC3 AFAP1L2 CES1 LDB3 SNAI3 AMDHD1 TFEB MRGPRD ENOX1 OARD1 KIF26B PHLDB1 SPRED3 CHMP2B ZDHHC5 TMEM256 REC8 IL31 DGKB NR2F6 IL6ST FNBP1 TYK2 SBNO1 GPBP1 DEFB130A LOXL1 NCBP2 PANX3 NUDT5 WNT10A SFXN1 EVL DIAPH3 SUFU SLITRK2 EXPH5 BCAS1 FSD2 CHD4 FGF12 COTL1
Column: 44161_2022_18_MOESM5_ESM.xlsx-Novel-ECG-Genes-HGNC_Sym

Genes (230): ERICH2 SMC5 APH1A FCRL6 NRXN1 RBM11 BMP10 PLA2G2E ZMYM6 RCC2 TNFRSF9 LSM14A AP1AR SPATA16 PLSCR3 CTDSPL2 EPC2 FMC1 PTCH2 FCGBP LDAH CAMK2B SMCO2 DGCR2 NOLC1 GPR39 CHST12 PAX5 CSK FBXO38 PGAM5 ARHGAP24 SARNP USP31 TMEM161B EMC10 TMEM50B RPL7L1 KHDRBS3 GPRC5D ATG4A COL9A2 CNTN3 GSDMD NRAS PSMC2 GRIA1 AOC1 BAIAP2L2 ZNF235 TRIM37 KARS1 MGAT1 KCNJ13 BACH2 FZD8 FBXO10 ACSM1 KMT2A GPR15 PARD3B GNAO1 AP3M2 ADIPOR1 MSMB AP3S1 PDHX SSPN CNPY1 HOXA2 PYROXD1 USP30 ATG4D SUV39H2 WARS1 BRCC3 ZNF222 DSG2 ABCB11 POLR1G PDE12 AKR1C1 FBXO36 HACE1 ESR2 SMARCB1 FDX1 MYOF NAPB G3BP1 FBXL5 CLEC9A PMEPA1 CES1 EEA1 ABHD3 MEMO1 BCL7A KLRB1 CCDC180 DNAJB11 OPLAH DHX16 FBXO24 HNF4A XKR5 GNA11 PRXL2A DERL2 CYP17A1 RCN3 ADCY1 ODAD1 COL11A2 IQCE DNAH1 CRELD2 CYBRD1 DCTPP1 PHF21B SETBP1 NTN4 TBKBP1 DHX40 KDM5C AARS2 KDM1A YTHDC2 PPP2R5E NUTF2 IFT172 ZNF142 UBR4 WWP1 SLC22A8 SMC6 PRMT6 MPO PPP2R2A HMCN2 ZNF595 GOLT1B EFTUD2 SPMAP2L TMEM70 KDM2B TEAD1 YIPF5 CUBN UBE2Z DUSP7 CPA4 NUDC NDRG4 FANCL USP37 PDGFC GAD2 CDSN HILPDA PRDM4 GYG1 FBXO22 ALPK3 PMEL SPART NPFFR2 FURIN WSB2 BLVRB ADPRM LPO BBS5 SLC10A2 SUCLG1 SNX29 INS KANSL1 PKIG UFM1 BMP4 INTS6L PFKFB2 FUT1 SYK CDC42EP5 CDC123 NPC1 NXN ZDHHC2 CYB561 CFAP97D1 HNRNPDL FBXW2 KCNG2 HECTD3 YAE1 NBR1 AAK1 PHF8 MAST1 DNAJC18 EMC4 CDK5RAP3 GREM2 ASCC2 DKKL1 VAV2 CEP19 ATP9A KCNS2 TFAP2B MAPKAPK2 ITM2C SNX25 MAP3K12 TMIGD1 BBC3 ASPA SLC44A1 IL17RD SLC25A1 NUBP2 PDE4DIP PRR27 LEPROTL1 SUN1 NDUFS7 CCDC83 VPS13C
Column: 44161_2022_18_MOESM5_ESM.xlsx-Novel-TTE-Genes-HGNC_Sym

Genes (38): MAPKAP1 STX1A MTHFD2 KNL1 KLHL29 FBXL16 SH3TC1 UCP1 LY6E SMO RNF38 HELLS PPP1R14D ERG BCCIP RNF10 CBL GSTCD RNF144B MPZL2 PDX1 YWHAB DBN1 SCARB1 GSTA4 COL1A2 VGLL4 LSM1 NR1D1 DNASE1L2 CIB2 MFN2 CPE AP4E1 IGFBP3 CSNK1G2 UNC45A FAM53B
Column: 44161_2022_18_MOESM5_ESM.xlsx-Novel-ECG_TTE-Genes-HGNC_Sym

Genes (35): SPATA16 SMARCB1 TYMS ASPA COX6B1 VGF HNRNPAB PTTG1 FAM53B EVL FBXO24 SBNO1 HDAC1 ASCC2 SETBP1 RSBN1 SLC13A5 SEPTIN3 CD300E POU2F3 KANSL1 IL31 PRMT6 BBS5 SETD3 PRAG1 KNTC1 DRC11 FNDC3B NAV2 GNB2 CYB561 ABHD17B LDB3 ARHGAP24
Column: 44161_2022_18_MOESM7_ESM.xlsx-ECG-Panel_C-Unnamed_4

Genes (29): CDH13 TCF19 DNAJC18 GNB2 SLC9A3 SATB2 PDE4DIP PNMT RPL7L1 YIPF5 FNDC3B RNF10 KLHL27 AGPAT1 HILPDA CDSN POLR1G NAV2 ALPK3 PTPN5 KANSL1 FBLIM1 TBKBP1 MYO1H SMARCB1 SSPN PCYOX1L NME6 PKN2
Column: 44161_2022_18_MOESM7_ESM.xlsx-TTE-Panel_D-Unnamed_1; 44161_2022_18_MOESM7_ESM.xlsx-TTE-Panel_D-Unnamed_3; 44161_2022_18_MOESM7_ESM.xlsx-TTE-Panel_F-Unnamed_4

Paper: PMC11358025
